Gene lists read by software from the paper's tables and supplementary files (Rummagene). Names were converted to human gene symbols, whatever the organism studied; row order is not kept.

Genes (17): MMP23B, MMP17, MMP7, MMP12, MMP13, MMP3, MMP20, MMP16, MMP8, MMP10, MMP14, MMP28, MMP15, MMP2, MMP9, MMP26, MMP24
Column: gb-2003-4-6-216.nxml--Protein_name
Caption: was discovered that was responsible for involution of the tadpole tail in amphibian morphogenesis [**1**]  Human matrix metalloproteases and their substratesMMP-1MMP-2MMP-3MMP-7MMP-8MMP-9MMP-10MMP-11MMP-12MMP-13MMP-14MMP-15MMP-16MMP-17MMP-19MMP-20MMP-21MMP-23MMP-24MMP-25MMP-26MMP-28

Paper: PMC193609
